Source: Rummagene, which extracts columns of genes from supplementary tables. Genes are given as human symbols even where the study used another organism, and not in the table's order.

Genes (19): GABBR1, FSD1L, LARP4, VAV2, PRDM16, NEBL, DNAH9, IQSEC1, TRAM2, SAR1B, CD84, ABCC12, CCDC28A, ARMC5, RUNX1, INPP5F, MAN1C1, PLPP3, CKB
Column: 13148_2023_1524_MOESM3_ESM.docx-0-Gene
Caption: measured at birth (cord blood) and at 5 years (peripheral blood), separately (Additional file **3**)  Additional file 3: CpG sites identified based on LMM or linear regression models testing associations between maternal AUCglu and DNAm in cord blood and/or in blood at 5 years of age; Table presenting CpG sites, including their chromosome number, genomic position, associated gene and regression beta and p-value, identified at suggestive P < 10−5 based on LMM or linear regression models testing association between maternal AUCglu and DNAm in cord blood and/or in blood at 5 years of age

Genes (7): GPT, NMU, GRP, FSD1L, NEK10, PRDM16, LINC02210-CRHR1
Column: 13148_2023_1524_MOESM9_ESM.docx-0-Gene
Caption: 10 CpG sites initially associated with maternal AUCglu (P-value ≤ 10–5), DNAm levels at cg00**9**  Additional file 9: CpG sites identified in linear mixed models testing associations between maternal 2h-glucose post-OGTT and DNAm measured in cord blood and blood at 5 years of age; Table presenting CpG sites, including their chromosome number, genomic position, and associated gene, identified at suggestive P < 10−5 in linear mixed models testing associations between maternal 2h post-OGTT glucose levels and DNAm measured in cord blood and blood at 5 years of age

Genes (7): FSD1L, INPP5F, INHBE, CKB, ABCC2, PRDM16, CCDC28A
Column: 13148_2023_1524_MOESM8_ESM.docx-0-Gene
Caption: 10 CpG sites initially associated with maternal AUCglu (P-value ≤ 10–5), DNAm levels at cg009679**8**  Additional file 8: CpG sites identified in linear mixed models testing associations between maternal 1h-glucose post-OGTT and DNAm measured in cord blood and blood at 5 years of age; Table presenting CpG sites, including their chromosome number, genomic position, and associated gene, identified at suggestive P < 10−5 in linear mixed models testing associations between maternal 1h post-OGTT glucose levels and DNAm measured in cord blood and blood at 5 years of age

Genes (8): HES1, CCDC28A, RGS3, PRDM16, SAR1B, INPP5F, FSD1L, CKB
Column: 13148_2023_Article_1524.pdf-4-Nearest_gene

Paper: PMC10308691
